Paper: PMC8842676
Source: Rummagene, which extracts columns of genes from supplementary tables. Genes are given as human symbols even where the study used another organism, and not in the table's order.

Column: fonc-12-818182.nxml--Gene_Symbol
Caption: genes that were increased in Bkid compared to 143B. The results are summarized in **Table 1**  Gene expression comparison between 143B and Bkid cellsSLC14A1LAMC2SERPINF1AMTNLOC284561ACTBL2LURAP1LDDIT4CEMIPRNU5F-1DDIT3SLITRK6LOC105376235HBE1LINC01470TLR4INARTP3OR51I1;RFPL4AL1OR51B2HBG2; HBE1OR51B4
Genes (17): ACTBL2, AMTN, CEMIP, DDIT3, DDIT4, HBE1, INA, LAMC2, LURAP1L, OR51B2, OR51B4, RFPL4AL1, RTP3, SERPINF1, SLC14A1, SLITRK6, TLR4
